Paper: PMC8349986
Source: Rummagene, which extracts columns of genes from supplementary tables. Genes are given as human symbols even where the study used another organism, and not in the table's order.

Column: fcvm-08-699283.nxml--Gene
Caption: before (27). The sequences of the primers used in this study are indicated in **Table 2**  Primers used for this studyARG1B2MIL6LOXCCL2MMP12NCF1SERPINE1PCSK9TGF-β1VEGF-ACDH5vWF
Genes (10): ARG1, B2M, CCL2, CDH5, IL6, LOX, MMP12, NCF1, PCSK9, SERPINE1
